Gene lists read by software from the paper's tables and supplementary files (Rummagene). Names were converted to human gene symbols, whatever the organism studied; row order is not kept.

Genes (7): APC CCND2 CDKN2A GSTP1 MCAM MGMT SSBP2
Column: oncotarget-08-15431.nxml--Gene; oncotarget-08-15431.nxml--Mean_methylation_levels_SEM
Caption: The mean methylation levels of the genes are depicted in Table **4**  The table depicts mean methylation levels values (± SEM) for the 10 tested genes in serum from cancer cases (n = 84) and controls samples (n = 30)GeneSSBP2ERαMCAMERβCCND2GSTP1P16RARβ2APCMGMT

Paper: PMC5362497
